Gene lists read by software from the paper's tables and supplementary files (Rummagene). Names were converted to human gene symbols, whatever the organism studied; row order is not kept.

Genes (434): ACAA2 ACADL ACER2 ACSL5 ADAMTS9 ADK AFP AK2 AKAP7 ALDH1B1 ALDH7A1 AMBP ANG ANP32B APEX1 APOC1 AQP4 ASL ASNS ATIC ATP5F1B ATP5PO AURKB BANF1 BCKDHB BCKDK BEX1 BEX2 BEX4 BIRC5 BMP7 BOK BST2 BZW2 C1QBP CA9 CANX CBS CCDC30 CCKAR CCNA2 CCNB1 CCNB2 CCT3 CCT4 CCT5 CCT7 CCT8 CDA CDC20 CDCA3 CDCA8 CDH1 CDK1 CDK2AP2 CDK4 CEL CELA1 CELA2A CELA2B CELA3A CELA3B CENPM CENPW CFI CHAC2 CHMP4C CHST2 CKS1B CKS2 CLDN10 CLDN3 CLDN6 CLPS CLU CMTM8 COMTD1 COX7A1 CPA1 CPA2 CPN1 CTRB1 CTRB2 CXADR CYB5B CYBA CYC1 DBI DCTPP1 DDC DDX39A DERA DHFR DHFR2 DHX34 DKC1 DNAJC2 DNAJC3 DPY30 DTYMK DUSP9 DUT ECHDC2 EDEM2 EEF1B2 EEF1D EEF1E1 EIF3C EIF3CL EIF3M EIF5A EIF5AL1 ELAPOR1 EMG1 ENO1 EPCAM ERP27 EXOSC5 EXOSC7 EXOSC8 EZR FABP5 FAM81A FBL FBXO16 FBXO5 FEN1 FERMT1 FFAR2 FKBP11 FKBP2 FKBP4 FOXA3 GALK1 GAMT GAR1 GART GC GCAT GCSH GEMIN6 GGH GJB1 GMNN GNG5 GPX4 GRB7 GRHPR GSTA5 GSTM1 GSTM2 GSTO1 GSTP1 GTF3A GUSB HACD1 HADH HDGF HELLS HINT1 HMGA1 HMGB2 HMGN5 HNRNPAB HOMER2 HPN HPRT1 HSP90AA1 HSP90AB1 HSPA9 HSPD1 IAH1 ID1 ID2 IDE IDH2 IFITM1 IFITM2 IFITM3 IFRD2 IMPDH2 ISYNA1 ITGA6 KCNK1 KGD4 KRT18 KRT8 KRTCAP2 KRTCAP3 LDHA LDLRAD3 LIN37 LLPH LMAN2 LRRC59 LSM2 LSM4 LSM6 LSM7 LSR LYAR MAD2L1 MAGOH MATN4 MCEE MCM5 MCM6 MCM7 ME2 MECOM METAP2 MGLL MGST1 MIF MKNK1 MRPL12 MRPL15 MRPL17 MRPL23 MRPL42 MRPS24 MRPS28 MRTO4 MT1G MT2A MTHFD1 MUC1 MVB12A MYBBP1A MYC MYCBP NAA10 NDUFAB1 NDUFS6 NHP2 NIT2 NME1 NOL7 NOLC1 NOP10 NOP56 NOP58 NOXA1 NPM3 NR0B2 NR5A2 NSUN2 NUCLEOLIN NUDC NUPR1 ORMDL2 P2RX1 P4HB PA2G4 PABPC4 PAICS PARK7 PARL PARM1 PARP1 PBK PCBD1 PDX1 PGCKA1 PGLS PHB2 PHGDH PHLDA1 PIGF PLA1A PLA2G12A PLK2 PMF1 PNLIPRP1 POLD2 PPA1 PPIA PPIB PPIL1 PRDX1 PRDX6 PROSER2 PRSS1 PRSS2 PRSS23 PRSS3 PRSS8 PSMA7 PSMD12 PTF1A PTMA PUS1 RAB25 RAD51 RAN RANBP1 RANGRF RBM47 RBPJL RCL1 REEP5 REG1A REXO2 RFC4 RFC5 RHOV RNASE4 RNASEH2A RNASEH2B RNASEH2C RNH1 RPL11 RPL12 RPL18A RPL19 RPL21 RPL22 RPL23 RPL26 RPL28 RPL29 RPL3 RPL30 RPL32 RPL36 RPL36A RPL37 RPL38 RPL4 RPL6 RPL7 RPRM RPS15 RPS16 RPS17 RPS18 RPS2 RPS3 RPS3A RPS4X RPS6 RPS8 RRM2 RSL1D1 RUVBL2 SDC4 SDF2L1 SEC61B SEPHS2 SERBP1 SERF1A SERF1B SERP1 SERPINA1 SERPINA6 SERPINB1 SERPINI1 SERPINI2 SET SETSIP SFN SHMT1 SIVA1 SLC25A13 SLC25A3 SLC38A3 SMC4 SMCO4 SNRPD1 SNRPE SNRPF SOX9 SPC24 SPINK1 SPINT2 SPR SRP19 SSBP1 SSR1 SSR2 SSR4 SSRP1 STMN1 SUCLG1 SUCLG2 SYNE4 SYNGR2 SYPL1 TCEA3 TCP1 TEX30 TIMCC TINAG TKT TLE6 TMED6 TMEM147 TMEM54 TMEM97 TOMM20 TOMM40 TOP2A TPD52 TRAM1 TRAPPC6A TSGA10IP TSPAN13 TST TTC39A TTR TUBA1C TUBA4A TUBB4B TYMS UBE2C UCHL3 UCHL5 UHRF1 UMPS UNG UQCR11 UQCRC1 UQCRC2 UQCRFS1 USP50 VARS1 VPS36 VRK1 VTN WDR43 WDR77 WFDC2 XBP1 YDJC
Column: thnov13p1949s4.xlsx-GSEA_reference_gene_lists-Acinar_1
Caption: Supplementary table 8  Click here for additional data file

Genes (291): ADD3 ADGRG2 ADK AEBP1 AHNAK ALAD ALDH1A2 ALDOA ALDOC AMER1 ANKRD12 ANO6 ANXA2 ANXA3 ANXA5 APRT ARHGAP29 ARL6IP5 ATF3 ATP2B1 B3GNT7 B3GNT9 B4GALT4 BARX1 BCAM BEX4 BIRC5 BMP4 BNC1 BNC2 C1D CACNB3 CALML4 CAMTA1 CAV1 CCDC80 CCNDBP1 CD151 CD200 CD2AP CD81 CD82 CELF4 CERS4 CFL2 CKS1B CLEC11A COL14A1 COL18A1 COL4A5 COLEC12 COX6B2 COXFA4 CRABP1 CREB3L2 CRIP1 CRIP2 CRYAB CTTNBP2 CTXN1 CUX1 CXADR CYB5A DAG1 DCAF12L2 DCTN6 DHRS3 ECHS1 EFEMP1 EFNA1 EFNA5 EGFL6 ELN EMP2 EMP3 ENO1 ERI3 EZR FAH FAM204A FBLN2 FBN2 FGF9 FIS1 FKBP9 FLNC FLRT3 FMOD FN1 FRAS1 FREM2 FRMD4B FXYD1 FXYD7 FZD4 GAS1 GAS6 GATA6 GGA2 GPI GPM6A GPX8 GSDMD HACL2 HCFC1R1 HMGB3 HMGN1 HNRNPA1 HOXB7 HOXC4 HOXC5 HSPB1 ID3 IDH1 IGF1 IGFBP2 IGFBP5 IGFBP6 IL18 IL33 ILDR2 ISYNA1 JAK1 KCNAB1 KCNJ8 KIAA0040 KLK13 KLK8 KRT15 KRT17 KRT19 KRT7 LDHB LEPROT LGALS1 LGALS7 LGALS7B LHX9 LMCD1 LPL LRRC42 LRRN4 LRRTM1 LSM8 LTBP4 LY6E MAN1A2 MAPK3 MEIS1 MGST1 MIF MMP16 MPST MRRF MT-ND1 MYCN MYRF NET1 NFIA NFIB NHERF1 NID2 NINJ1 NIPSNAP1 NME4 NPNT NR2F1 NR2F2 NREP NRGN NRP2 NTM NTNG1 OSR1 PALLD PAPPA PARVB PCP4 PCSK5 PDCD4 PDGFC PDPN PDZRN4 PGRMC1 PIGY PKM PLAT PLIN3 PLN PLP2 PLSCR1 PLXNA4 PMP22 PODXL PPP2R2B PRRG3 PTGDS PTGR1 PTGS1 PTMA PTPRD RAB33A RARB RARRES2 RBBP8 RBM28 RBMS1 RCN3 RPAP3 RPL22L1 RPP25 RSPO3 S100A1 S100A10 S100A11 S100A16 S100A6 SBSPON SDC2 SDC4 SEMA3A SEMA3C SERPINB1 SERPING1 SERPINH1 SERTM2 SFRP2 SIVA1 SKAP2 SLC16A3 SLC1A3 SLC48A1 SMIM1 SMIM3 SMIM30 SOX11 SPARC SPC25 SPEG SPTBN1 SPTSSA STK26 STMN1 STMP1 SUCLG2 SULF1 SVBP SYNE2 SYNGR2 TCEA3 TFDP2 TGFB2 TGFB3 TGM2 THSD7A TM4SF1 TM4SF5 TMEM108 TMEM151A TMEM176A TMEM176B TMEM88 TMEM98 TMSB10 TMTC2 TPM1 TRH TSC22D1 TSPAN4 TSPO TST TUBA1B TUBB TUBB2B UGP2 UPK1B UPK3B VAMP8 VDAC1 VWA5A WLS WT1 WWTR1 ZBTB8A ZC2HC1A ZCCHC3 ZFHX3 ZFHX4 ZFP36L1 ZFYVE21 ZNF185
Column: thnov13p1949s4.xlsx-GSEA_reference_gene_lists-Ductal_1
Caption: Supplementary table 8  Click here for additional data file

Genes (840): ABCB9 ABCC8 ABCG1 ABTB1 ACADVL ACBD5 ACER2 ACLY ACO2 ACTG1 ACTR10 ADGRG1 ADIPOR1 AGTRAP AHI1 AHSA1 AKAP9 AKIRIN1 AMBP ANKRA2 ANKRD12 ANKRD37 ANKRD44 ANKRD54 ANXA4 AP1M2 AP1S2 AP3S1 APBB1 APLP1 APOO APP ARAF ARC ARF5 ARL3 ARL6 ARLN ARMC8 ARPC1A ARPC3 ARPC5 ARPC5L ARRDC4 ARX ASCC3 ASH1L ASXL2 ATE1 ATG3 ATP1B1 ATP2A3 ATP2B1 ATP5IF1 ATP5MG ATP5MGL ATP6AP2 ATP6V0B ATP6V0D1 ATP6V0E1 ATP6V1B2 ATP6V1C1 ATP6V1D ATP6V1E1 ATP6V1F ATP6V1G1 ATP6V1H ATP8B1 AVL9 B4GALT6 B9D1 B9D2 BAG4 BAIAP3 BAX BAZ2A BAZ2B BBLN BEX1 BEX2 BNIP3L BPNT1 BTF3L4 BTG2 BUD31 C11orf52 C11orf71 C16orf54 C18orf32 C1GALT1C1 C1orf52 C22orf39 CACNA1A CACNA2D1 CALM1 CALM2 CAMK2B CAMK2N1 CAPSL CAPZA2 CBFA2T3 CBFB CCDC12 CCDC184 CCDC28B CCK CCNDBP1 CCNI CCNT2 CCT2 CD164 CD164L2 CD200 CDA CDC42SE1 CDC50A CDKN1A CDKN1B CDKN2D CELF1 CELF3 CER1 CFAP144 CFAP20 CFAP36 CFAP68 CHCHD2 CHD7 CHFR CHGA CHGB CHKA CHMP2A CHMP5 CHORDC1 CHP1 CHST8 CHURC1 CIB1 CIB2 CIBAR2 CIRBP CIRSR CISD1 CITED1 CLCN3 CLDN11 CLDN23 CLDN4 CLDN6 CLTA CLTB CLXN CMIP CMPK1 CMTM4 CNOT6L CNOT7 COA3 COMMD6 COX14 COX17 COX5B COX7A2 COX7A2L COX7B COX7C CPE CPLX2 CPT2 CRB3 CREB3 CRIPT CRNKL1 CRYBA2 CRYZL1 CSDE1 CSNK1A1 CSNK1E CSPP1 CSTB CSTF3 CTSF CXXC4 CXXC5 CYB561 CYB5R3 CYB5R4 CYP4B1 CYSTM1 CYTH2 DCAF7 DCTN2 DCTN3 DCTN6 DDC DDX5 DDX6 DEPTOR DESI1 DESI2 DISP2 DNAJA1 DNAJB6 DNAJC12 DNAJC24 DNAJC7 DNASE2 DNM2 DNMT3A DPY30 DPYSL2 DRAP1 DST DSTN DUSP10 DUSP18 DYNC1I2 DYNC1LI1 DYNLL2 DYNLRB1 DYNLT1 DYNLT3 ECE1 EDF1 EFCAB10 EIF1 EIF1B EIF2B2 EIF4E3 EIF4G2 ELAVL4 ELF1 ELF3 ELMOD1 ELOF1 ELP4 EMB EMC7 ENHO ENTPD3 EOLA1 EOLA2 EPCAM EPS8L2 ERGIC2 ETV1 EXOC7 F3 FAM135A FAM174B FAM177A1 FAM204A FAM20C FAM216A FAM221A FAM32A FAM43A FARS2 FAT1 FBXL16 FEV FFAR2 FFAR4 FGD2 FHL2 FILIP1 FNDC3A FOS FOXA2 FOXA3 FRYL FXYD3 FYTTD1 GABARAP GABARAPL2 GADD45A GADD45G GARS1 GCC2 GCH1 GCK GDAP1L1 GDE1 GDI1 GDPD1 GFRA3 GINM1 GIPR GJD2 GLRX GLUD1 GLUD2 GLUL GNAI2 GNAO1 GNAS GNAZ GNB2 GNG12 GNPDA2 GNPTG GOLGB1 GPBP1 GPD2 GPRASP1 GPRASP2 GPRASP3 GPX2 GPX3 GRINA GRIPAP1 GSE1 GSPT1 GSTZ1 GTF2A2 GTF2B GTF2E2 GYG1 H3-3A HACD1 HADHB HAGH HAP1 HBP1 HCFC1R1 HDAC6 HEPACAM2 HES6 HIGD2A HINT2 HMGCR HMGN3 HMGN5 HNRNPA2B1 HP1BP3 HPCAL1 HSF2 HSP90AA1 HSP90AB1 HSPA4L HSPA8 HSPE1-MOB4 ICA1 IDS IFT22 IGSF8 IL11 ILDR1 IMMP1L INSIG2 INSM1 IQGAP1 IRF2 IRF2BPL ISCU ISG20 ISL1 JAGN1 JARID2 JOSD2 JTB JUNB KCNMB2 KDF1 KDM1A KDM5A KDM7A KIAA1191 KIF12 KIF21A KIF5B KIT KLC3 KLF10 KLF7 KLHL24 KLHL7 KMT2A KMT2E KRCC1 KRT18 KRT7 KRT8 KRTCAP3 LCORL LEPROTL1 LHX1 LIN7C LPAR6 LPCAT3 LRPAP1 LRPPRC LRRC42 LSM6 LSR LTAP1 LYRM2 MAD2L2 MAF1 MAFB MAGEH1 MAGOH MAML3 MAP1B MAP1LC3B MAP1LC3B2 MAP2 MAP2K1 MAP7 MAP9 MAPK3 MAPRE2 MAPRE3 MAST4 MBNL2 MCF2L MED25 MED28 MED31 MEIS2 METAP2 MFF MFNG MIA MID1IP1 MIEN1 MKRN1 MLXIPL MRFAP1 MRFAP1L1 MRPL1 MRPL24 MRPL32 MRPL34 MRPL54 MRPL57 MRPS33 MRPS34 MSI2 MT-CO1 MTCH2 MTFP1 MTMR7 MTPN MTSS1 MXD1 MYCBP MYEF2 MYO6 MYT1 NAA20 NAPA NAV2 NDFIP2 NDRG1 NDUFA6 NDUFAF3 NDUFB11 NDUFB2 NDUFS4 NDUFS5 NECAB2 NEUROD1 NEUROG3 NGRN NISCH NKX2-2 NKX6-1 NME5 NMT2 NOL4 NOL7 NPDC1 NPEPL1 NPEPPS NSD1 NT5C2 NT5C3A NUDT7 OCRL PABIR1 PAFAH1B1 PAFAH1B2 PAIP2 PAK3 PAM PAM16 PAPOLA PAX4 PAX6 PBRM1 PBXIP1 PCBD1 PCBP2 PCLO PCMT1 PCMTD2 PCNP PCSK1 PCSK1N PCSK2 PCYT1B PDAP1 PDCD10 PDCD6 PDE10A PDE1C PDHB PDK3 PDX1 PDZK1IP1 PEG3 PELI1 PEX7 PFDN2 PFDN4 PGCKA1 PGF PGRMC1 PHIP PHYH PICK1 PIERCE1 PIERCE2 PIK3R1 PIM2 PIN4 PJA2 PKIB PLA2G2D PLA2G2F PLCXD3 PLD3 PNMA8A PNMA8B POLR1D POLR2G POLR2K POP5 POU3F4 PPM1B PPME1 PPP1CB PPP1R11 PPP1R14B PPP1R14C PPP1R2 PPP1R2B PPP2R5B PPP3CA PQBP1 PRDX5 PRKAR1A PRNP PRODH2 PROX1 PRPS1 PRR15L PRRG2 PRSS50 PSENEN PSMA2 PSMA7 PSMB1 PSMB5 PSMC2 PSMC5 PSMD12 PSMD4 PSMD8 PSME1 PTBP3 PTPRN2 PYCR2 PYY QDPR RAB11A RAB14 RAB25 RAB27A RAB2A RAB3A RAB3D RAB6A RAB7A RAD17 RAD21 RAI2 RALA RALBP1 RAP1A RAP1B RAP1GAP2 RASD1 RBM39 RBM47 RBP4 RBX1 RCHY1 REM2 RFX3 RFX6 RGS17 RIIAD1 RIMBP2 RIOK3 RNF115 RNF130 RNF138 RNF220 RNF5 RNF6 ROCK1 ROGDI RORC RPH3AL RUNDC3A RUNX1T1 RWDD4 SAC3D1 SAR1B SAXO6 SCG3 SCG5 SCGN SCLY SCP2 SCT SDCBP SDF4 SEC61B SEC62 SERINC1 SERPINA1 SERPINI1 SETD1B SF3B6 SFXN2 SH2D3C SH3GLB1 SIM1 SLC25A11 SLC25A17 SLC25A5 SLC35D3 SLC35G2 SLC37A1 SLC38A5 SLC44A3 SLC6A6 SLTM SMARCD2 SMDT1 SMIM14 SMIM22 SMIM30 SMNDC1 SMPDL3A SMS SNAP25 SNX10 SNX15 SNX4 SOD2 SON SPAG1 SPAG7 SPCS1 SPHKAP SPINT1 SPINT2 SPOCK2 SQSTM1 SRP14 SRPK2 SSBP4 SSU72 SSU72L1 SSU72L2 SSU72L3 SSU72L4 SSU72L5 SSU72L6 ST18 ST3GAL6 ST6GALNAC2 STARD10 STARD5 STAT3 STRBP STX16 STX7 STXBP1 STXBP5L SUCLA2 SUGT1 SVIP SYF2 SYT13 SYT5 SYT7 TAF7 TAGLN2 TAX1BP1 TBCA TCEAL1 TCF25 TCP11 TCP11L2 TEKT2 TES TEX30 TFF3 TGOLN2 TIMM17A TIMM8B TIPARP TIPRL TM2D1 TM4SF4 TMBIM1 TMBIM4 TMC4 TMED4 TMED8 TMEM128 TMEM176A TMEM176B TMEM184A TMEM33 TMEM53 TMEM59 TMIE TMX1 TMX4 TNNC1 TNRC6B TOMM20 TOX TOX3 TP53INP1 TPD52 TPGS1 TPST2 TPT1 TPTEP2-CSNK1E TRAPPC2L TRAPPC4 TRAPPC6B TRIM35 TRMT6 TSG101 TSPAN1 TSPAN13 TSPAN15 TSPAN7 TTC33 TTC39A TTC5 TTC8 TTLL7 TTR TUBA4A TUBB3 TUSC3 TVP23B TVP23C-CDRT4 TXNDC12 TXNDC9 TXNIP UBALD1 UBALD2 UBB UBE2B UBE2D2 UBE2D3 UBE2E3 UBE2G1 UBE2V2 UBE2W UBE3A UBL3 UBL7 UBN2 UBQLN2 UBXN1 UBXN4 UBXN6 UCHL1 UCP2 UFM1 UPF2 UQCC2 UQCC3 UQCR10 UQCRB UQCRFS1 USF2 USP18 USP9X VAMP2 VAMP8 VASP VBP1 VCF2 VDAC2 VDR VMA12 VMA21 VMA22 VPS13A VPS35 VPS37A VWA5B2 WBP2 XRCC4 YIPF3 YIPF4 YPEL3 YPEL5 YWHAZ ZBTB20 ZBTB7A ZCCHC12 ZCCHC18 ZCRB1 ZDBF2 ZDHHC3 ZFAND2B ZFAND6 ZFHX2 ZFP36 ZNF292 ZNF329 ZNF516 ZNF664 ZNHIT1 ZNRF2 ZWINT
Column: thnov13p1949s4.xlsx-GSEA_reference_gene_lists-Endocrine_1
Caption: Supplementary table 8  Click here for additional data file

Genes (188): ACAA2 ADORA1 ALDH1A1 ALDH1B1 ALG5 ANG AQP12A AQP12B AQP4 AQP8 ARHGDIG ASNS ASS1 BCAT2 BCKDHB BCKDK BHLHA15 BOK BST2 C1QA CA9 CBS CCKAR CDK2AP2 CEL CELA1 CELA2A CELA2B CELA3A CELA3B CENPM CHAC2 CHST2 CLDN10 CLPS CLU CPA1 CPA2 CPB1 CPN1 CREG1 CRELD2 CSRP2 CTH CTRB1 CTRB2 DCTPP1 DDC DHRS7 DHX34 DNAJB11 DNAJC3 EDARADD EDEM1 EDEM2 EIF4EBP1 ERP27 ERP44 FABP5 FAM162A FAM81A FKBP11 FKBP2 GAMT GATA4 GATM GC GCAT GGH GHR GSTM1 GSTM2 HACD1 HERPUD1 HTRA2 IAH1 IFITM1 IFITM2 IFITM3 IFRD2 IGF1 IL11RA IMPDH2 ITGA6 KCTD14 KRTCAP2 LBH LDHA LGALS1 LGI2 LIN37 LMAN1 LRRC59 LYAR MANF MAP2K3 MLEC MPV17L MRPL12 MRPL17 MRPS24 MSRB1 MT1G MT2A MYDGF NAA10 NANS NDUFB9 NIBAN1 NPM3 NR3C1 NT5DC2 NUPR1 OSTC P2RX1 P4HB PCBD1 PDIA2 PDIA6 PECR PERP PHGDH PIGF PLA2G12A PNLIPRP1 POLD2 PPA1 PPIB PRSS1 PRSS2 PRSS3 PTF1A RAB3D RANGRF RAP1A RAP1GAP RBPJL REEP5 REG1A REXO2 RNASE4 RNH1 RPN1 RPN2 RRBP1 SDF2L1 SEC61B SEL1L SELENBP1 SEPHS2 SERP1 SERPINA6 SERPINB1 SERPINI1 SERPINI2 SHMT2 SLC38A3 SMIM14 SND1 SPC24 SPDEF SPINK1 SRM SRP19 SSR1 SSR3 SSR4 STBD1 STT3A SYCN SYNE4 SYNGR2 SYPL1 TINAG TMED3 TMED6 TMEM147 TMEM238 TMEM54 TMEM97 TOB1 TRAM1 TSGA10IP TSPAN13 TTC23 UCHL5 WDTC1 XBP1
Column: thnov13p1949s4.xlsx-GSEA_reference_gene_lists-Acinar_2
Caption: Supplementary table 8  Click here for additional data file

Genes (182): ACAT2 ACOT1 ACOT2 ACOT7 ACTN4 ADAMTS1 ADAMTS16 AJUBA ALDOC ANXA2 ANXA5 ARHGEF19 ARL4C ARRDC1 ATP1A1 ATP1B1 BAG2 BICC1 CADM1 CAPG CAPN6 CCND1 CCND3 CDC42EP1 CDH3 CDKN1C CES1 CHADL CHMP2B CITED1 CLDN3 CLDN6 CLDN9 CLIC1 CLMN CMTM3 CNN3 COL18A1 COL27A1 COL2A1 COL9A1 CRB3 CRIP1 CSRP1 CTSH CXCL12 DBI DCDC2 DCPS DDAH1 DDAH2 DUSP9 EFEMP2 EFNA4 EMC6 ENAH ENO1 EPS8L2 ERRFI1 EVA1A FABP3 FAM110B FAM89A FBXO27 FGFR2 FJX1 FLNA FMO2 FN1 FNDC5 FXYD2 FXYD6-FXYD2 GAL3ST1 GAS2 GPM6B GPT2 GPX8 GRB10 GRB7 GSTA5 HABP2 HDAC1 HEBP1 HES1 HEY1 HNF1B HPGD HYAL2 IFT43 IGF1R IGFBP4 IGFBP5 IGFBP7 IGSF3 JUN KCNK1 KRT18 LAMB1 LAMC1 LDHB LITAF LURAP1L MBOAT1 MDFI MIA MISP MMP14 MYCN NAV2 NCALD NDRG2 NFIB NHERF1 NINJ1 NPL NRARP NREP NUDT19 P4HA3 PAFAH1B3 PALM PAMR1 PAPSS1 PCBP4 PDP1 PDZK1IP1 PFN2 PLEKHB1 PLOD2 PLPP2 PPP1R1B PRKRA RASL11A RASSF10 RBMS1 RBMS3 RBP1 REST RHOB RXRG S100A10 S100A11 S100A16 SBSPON SEMA6A SERPINF1 SERPINH1 SLC28A3 SLC2A2 SLC38A4 SLCO3A1 SMOC1 SMTNL2 SNX7 SOX5 SOX9 SPARC SPHK1 SPON1 SPP1 ST3GAL4 SVBP TAX1BP3 TGM2 TINAGL1 TMEM116 TMEM86A TNFRSF12A TPM1 TRIM47 TRIP6 TSHZ2 TSPAN4 TTYH1 TUBB2B VILL VIM VNN1 WFDC2 WNT7B ZFHX3 ZNF32
Column: thnov13p1949s4.xlsx-GSEA_reference_gene_lists-Ductal_2
Caption: Supplementary table 8  Click here for additional data file

Genes (187): ABCC8 ANKH ANXA4 AP1S2 APLP1 ARF5 ARX ATP2A2 ATP5MG ATP5MGL ATP6V0B ATP6V0D1 ATP6V0E2 ATP6V1E1 ATP6V1F ATP6V1G1 ATRAID BAIAP3 BBLN BEX1 BEX2 BSG C12orf75 CALM1 CALM2 CAMK2B CAMK2N1 CD164 CD164L2 CD200 CD81 CELF3 CFAP144 CHGA CHGB CHIC1 CHMP5 CIBAR2 CLTB CLXN CNIH2 CNOT6L COA3 CPE CPLX2 CRYBA2 CTSF CYSTM1 DCTN3 DNAJC12 DUSP10 DYNLT1 ECE1 EIF1 EIF4A2 ELOF1 EMB ENTPD3 ETV1 FEV FFAR4 FXYD6 GABARAP GABARAPL2 GARS1 GCH1 GCK GDI1 GJD2 GLUD1 GLUD2 GLUL GNAI2 GNAO1 GNAS GNAZ GNB2 GNG12 GNG4 GNPTG GPRASP2 GPX3 HAP1 HEPACAM2 HMGN3 IAPP IMMP1L IRX1 IRX2 ISL1 ITM2B ITM2C KLHDC8B KLHL7 LAMP1 LRP11 LRPPRC MAFB MAGED1 MAGEH1 MANF MAP1B MAPRE3 MEIS2 MID1IP1 MIEN1 MLXIPL MRFAP1 MRFAP1L1 NCAM1 NDN NDUFA1 NENF NEUROD1 NPDC1 OCRL PAK3 PAM PAPSS2 PAX6 PCSK1 PCSK1N PCSK2 PEG10 PIM2 PNMA8B PPP1R1A PPP2R5B PRDX5 PRKAR1A PRNP PRPS1 PTBP3 PTOV1 PTPRN PTPRN2 PYY RAB3A RAI2 RAP1B RBP4 RESP18 RIMBP2 RNF130 ROGDI RPH3AL RUNDC3A SCG2 SCG3 SCG5 SCGN SCT SESN2 SEZ6L2 SLC25A5 SLC38A5 SLC7A14 SMARCA1 SMDT1 SNAP25 SPHKAP SRP14 SSR2 SYT13 SYT7 TMED10 TMEM108 TMEM163 TRAPPC2L TRIM35 TSPAN7 TTR TUBA1A TUBB2A TUSC3 UBB UBL3 UBQLN2 UQCC2 USH1C VAMP2 VWA5B2 YPEL3 ZBTB20 ZCCHC12 ZCCHC18 ZDBF2
Column: thnov13p1949s4.xlsx-GSEA_reference_gene_lists-Endocrine_2
Caption: Supplementary table 8  Click here for additional data file

Genes (158): ACTB ACTG1 AMBP AMT ANP32B ARGLU1 ATP5IF1 BEX4 BTF3 CBX3 CCND2 CDK4 CFL1 CHCHD2 CHST2 CNBP COX4I1 COX7C DLK1 EEF1B2 EEF1G EEF2 EIF1 EIF3F EIF3K EIF4A1 EIF5A EIF5AL1 ENO1 FAU FLRT2 FTL GC GNB1 GNG5 GPC3 GRB10 H3-3A H3-3B HINT1 HMGB1 HMGN1 HNRNPA1 HNRNPA3 HSP90AA1 HSP90AB1 HSPA8 HSPD1 IFITM1 IFITM2 IFITM3 JAG1 LDHA MARCKSL1 MDK MEST MIF MT-ATP6 MT-CO1 MT-CO2 MT-CO3 MT-CYB MT-ND1 MT-ND2 MT-ND4 NACA NAP1L1 NOTCH2 NUCLEOLIN OAZ1 PABPC1 PDCD4 PEG3 PFN1 PHGDH PKM PPIA PRDX2 PRDX6 PTMA RAN RANBP1 RPGRIP1 RPL11 RPL12 RPL13 RPL14 RPL18 RPL18A RPL19 RPL21 RPL22 RPL22L1 RPL23 RPL24 RPL26 RPL28 RPL29 RPL3 RPL30 RPL31 RPL32 RPL34 RPL35 RPL35A RPL36 RPL36A RPL37 RPL38 RPL4 RPL6 RPL7 RPL8 RPLP2 RPS13 RPS14 RPS15 RPS16 RPS17 RPS18 RPS19 RPS2 RPS21 RPS25 RPS27A RPS28 RPS3 RPS3A RPS4X RPS5 RPS6 RPS8 RPS9 SDC4 SERBP1 SERF1A SERF1B SET SETSIP SLC25A4 SLC39A1 SMCO4 SNRPD2 SNRPE SOX4 SRRM2 STMN1 SUB1 SUMO2 SUMO4 SUPT16H TMSB10 TPT1 TUBA1A TUBB UBB VTN YWHAQ
Column: thnov13p1949s4.xlsx-GSEA_reference_gene_lists-PP
Caption: Supplementary table 8  Click here for additional data file

Genes (190): ACAT2 ACVR2B ADD3 AFP AMBP ANK2 APEX1 APOC1 APOE ATIC BMP7 BZW2 C1QBP CA14 CADM1 CALD1 CAPN6 CCDC30 CCND1 CCND2 CDA CDCA7 CDCA7L CHAF1B CHST2 CLDN6 CNN3 COMTD1 CPN1 CRABP1 DCAKD DCTD DCTPP1 DDX18 DKC1 DLK1 DNAJC2 DUSP9 ETV4 EXOSC8 EZR FAM181B FBL FBLN1 FERMT1 FJX1 FKBP3 FLRT2 FREM2 FSCN1 FZD2 GALK1 GAR1 GC GCSH GINS2 GJC1 GNL3 GOT2 GPC3 GRWD1 GSTO1 GTF3C6 HMGA1 HMGB3 HOMER2 HSPD1 HYAL2 ID3 IGF2BP1 IGFBP2 IGFBP4 ILF2 ITM2A JAG1 JAM3 KIRREL2 LDHA LDLRAD3 LMNB1 MAPK13 MAT2A MATN4 MCM3 MCM6 MCM7 MEST MEX3A MFAP2 MRTO4 MTAP MYBBP1A MYC NASP NHP2 NIPSNAP1 NME4 NMRAL1 NOC2L NOP56 NOP58 NOXA1 NREP NRP1 NSG1 NUP43 OGFRL1 ONECUT3 P2RX1 PA2G4 PABPC4 PAICS PARM1 PARP1 PCBP4 PCDH15 PGPEP1 PHB1 PHGDH PLA1A PLS3 PLTP POLR2H PPID PPIF PRDX6 PRMT3 PRMT5 PRSS23 PTBP1 PTN RBMX RBMXL1 RBP1 RCAN2 RCBTB2 RCC1 RCL1 RCN3 RHOV RRM1 RSL1D1 RUVBL1 RUVBL2 SAE1 SAMHD1 SDC1 SERF1A SERF1B SERPINA1 SERPINF1 SEZ6 SHMT1 SLC2A2 SLC38A4 SLC6A4 SMCO4 SMN1 SMN2 SMS ST6GALNAC3 STMN1 TCF15 TCF3 TEAD2 TF TGIF1 TGIF2 TIMELESS TK1 TLN2 TMEFF1 TMEM132A TMEM171 TNFAIP8 TP53 TRIM28 TSPAN6 TUBA1A UNG VRK1 VTN WDR43 WDR46 WDR77 WFDC2 YPEL1 ZBTB12 ZNF22 ZNF503
Column: thnov13p1949s4.xlsx-GSEA_reference_gene_lists-Tip
Caption: Supplementary table 8  Click here for additional data file

Genes (151): ACTB ACTG1 ADAMTS1 AMT ANP32B ARGLU1 BEX1 BEX2 BTF3 CBX3 CCND1 CDK4 CDKN1C CFL1 CHCHD2 CKS1B CNBP COX4I1 COX8A DLK1 DYNLL1 EEF1B2 EEF1G EEF2 EIF1 EIF3F EIF5A EIF5AL1 FAU FTL GNB1 GNG5 GRB10 GSK3B H3-3A H3-3B HMGB1 HMGB2 HMGB3 HMGN1 HNRNPA1 HNRNPA2B1 HSP90AA1 HSP90AB1 HSPA8 ID3 IGSF3 MARCKSL1 MDK MIF MT-ATP6 MT-CO1 MT-CO2 MT-CO3 MT-CYB MT-ND1 MT-ND2 MT-ND4 NACA NAP1L1 NOTCH2 NUCLEOLIN OAZ1 PABPC1 PAIP1 PDCD4 PEG3 PFN1 PPIA PRRC2C PTMA RAN RANBP1 RBM3 RBP1 RPGRIP1 RPL11 RPL12 RPL13 RPL14 RPL18 RPL18A RPL19 RPL21 RPL22 RPL22L1 RPL23 RPL24 RPL26 RPL28 RPL29 RPL3 RPL30 RPL31 RPL32 RPL34 RPL35 RPL35A RPL36 RPL36A RPL37 RPL38 RPL4 RPL6 RPL7 RPL8 RPLP2 RPS13 RPS14 RPS15 RPS16 RPS17 RPS18 RPS19 RPS2 RPS21 RPS25 RPS27A RPS28 RPS3 RPS3A RPS4X RPS5 RPS6 RPS8 RPS9 SDC4 SERBP1 SET SETSIP SLC24A5 SLC39A1 SOX9 SPARC SPP1 SRRM2 SRSF2 SRSF3 STMN1 SUB1 SUMO2 SUMO4 SUPT16H TMA7 TMSB10 TPT1 TUBA1B TUBB UBB VIM WTAP
Column: thnov13p1949s4.xlsx-GSEA_reference_gene_lists-Trunk
Caption: Supplementary table 8  Click here for additional data file

Genes (76): AKR7A3 AKR7L ALB AMBP APOB AQP12A AQP8 BCL2L15 C12orf71 CBS CCKAR CCKBR CEL CELA2A CELA3A CELA3B CLPS CLPSL1 CNPY1 CPA1 CPA2 CPB1 CTRB1 CTRB2 CTRC CUZD1 DPEP1 ERP27 FABP1 FBXO2 GATM GP2 GSTA1 HTR1E IL17C IL22RA1 KCNE5 KLB KLK1 LHB MEP1A MT1E MT1G MT1H MT1HL1 MT1M MT1X MT2A MYMX NCCRP1 OPN4 PLA2G1B PNLIP PNLIPRP1 POMC PRR15 PRR35 PRSS1 PRSS16 PTCHD3 PTF1A RBPJL REG1A REG1B REG3G REG4 RNF186 RTL1 SEL1L SERPINI2 SLC16A12 SLC39A5 SPINK1 SPX STEAP1 SYCN
Column: thnov13p1949s4.xlsx-GSEA_reference_gene_lists-Acinar_3
Caption: Supplementary table 8  Click here for additional data file

Genes (104): A4GNT ACSM3 ADAMTS16 ADORA1 AGR3 ANO3 ANXA13 ANXA4 ANXA9 ATP12A ATP13A4 ATP1A1 ATP1B1 BAAT C6 CA4 CALB1 CALHM3 CAPS CCDC198 CDX2 CFAP221 CFTR CLCNKB CLDN10 CLDN9 DCDC2 DEFB1 DEGS2 EHF ELF3 F2RL1 FGFR2 FGFR3 FOLR1 FOXA1 FUT3 FUT6 GADL1 GFAP GMNN GREP1 HABP2 HKDC1 HOGA1 IFFO2 KCNJ15 KCNJ16 KLHDC7A KRT4 LAD1 LAMA1 LEFTY1 LYPD6B MMP7 MUC20 NCMAP NECTIN4 NEURL3 NRTN NUAK2 OGDHL OLFM4 PAQR5 PKHD1 PLD1 PLPP2 POU5F1 PPARGC1A PPP1R1B PRSS22 PTPRU RHOV S100A14 SALL4 SCNN1A SCTR SDC1 SELENOV SFRP5 SHANK2 SLC17A4 SLC22A8 SLC34A2 SLC3A1 SLC4A4 SLC5A9 SOWAHB SPEF1 SYT8 TMEM139 TMEM229A TMEM72 TMPRSS3 TRPV6 TTYH1 UGT2A3 UGT2B15 UPK1A UPK1B VEPH1 VGLL1 VTCN1 WNK2
Column: thnov13p1949s4.xlsx-GSEA_reference_gene_lists-Ductal_3
Caption: Supplementary table 8  Click here for additional data file

Genes (134): ABCC8 ACVR1C ADGRA1 AMN ARX ASB9 ASIC2 BAIAP3 BTBD17 C22orf42 CACNA1A CALCR CEP126 CERKL CHGA CHRND CIBAR2 CIROZ CLDN18 CLTRN CNGA3 CRH CROCC2 CRYBA2 DCDC1 DDC DEUP1 DNAH5 DUSP9 ECEL1 EDN3 EGR4 ELAPOR1 ELFN2 EPHA8 ERO1B EYA2 FAM135B FEV FFAR4 FTCD G6PC2 GAD2 GCG GCK GHRL GIPR GJD2 GLRA3 GPD1 GPR158 GRHL3 GRIA3 GRM4 HADH HEPACAM2 HHATL HTR1F IAPP IGFBPL1 INS INS-IGF2 IRX2 ISL1 ISX KCNH6 KCNJ3 KCNJ6 KCNK16 KCNMA1 KCNMB2 KLHL32 KLK12 LHX4 MAB21L4 MAFA MLXIPL MS4A8 MUC5B NECAB2 NEUROD1 NEUROD2 NEUROG3 NKX2-2 NKX6-3 NOL4 NR0B1 PAX4 PAX6 PCSK1 PCSK2 PHGR1 PLCXD3 PLPPR1 PPP1R14C PPP1R1A PPY PROC PTPRN PTPRN2 PYY QPCT RAB26 RBP4 RFX6 RGS4 RGS7 RIPPLY3 SCGB2A1 SERPINA10 SHISAL2B SLC17A6 SLC22A14 SLC30A8 SLC35F4 SLC45A2 SLC6A4 SMIM32 SST ST18 ST6GALNAC5 STXBP5L SYNDIG1L SYNGR4 TMEM190 TMEM61 TMPRSS6 TPD52 TRPM5 TSPAN1 TTR TUNAR UCN3 VWA5B2
Column: thnov13p1949s4.xlsx-GSEA_reference_gene_lists-Endocrine_3
Caption: Supplementary table 8  Click here for additional data file

Paper: PMC10091881 (part 2 of 2)
